Gene lists read by software from the paper's tables and supplementary files (Rummagene). Names were converted to human gene symbols, whatever the organism studied; row order is not kept.

Genes (6): CD36, CIDEC, ELOVL6, FABP4, PLIN1, SCD
Column: mmc1.xlsx-Sheet1-Table_S1_Primer_sequences_used_for_qRT-qPCR

Paper: PMC11889968
